Paper: PMC7686857
Source: Rummagene, which extracts columns of genes from supplementary tables. Genes are given as human symbols even where the study used another organism, and not in the table's order.

Column: fmolb-07-569293.nxml--Gene_symbol
Caption: other biomolecules key to FRDA and referred to in this review are listed in **Table 1**  Proteins and metabolites key to the pathology of FRDAACO2ACTBFXNGLRX GSTP/M/A/T SRXN1 TXN PRDX1/2/6LYRM4KEAP1NFE2L2PIP5K1B–TJP1
Genes (8): NFE2L2 FXN LYRM4 TJP1 KEAP1 ACO2 PIP5K1B ACTB
